Paper: PMC7054255
Gene lists read by software from the paper's tables and supplementary files (Rummagene). Names were converted to human gene symbols, whatever the organism studied; row order is not kept.

Column: 41416_2019_Article_713.nxml--Tumour_1
Caption: The copy number alterations in the 21 patients are summarised in Table **3**  Detected copy number alterationsCCND1FGFR1PIK3CAAKT1ERBB2ERBB2, SMO, NTRK3, IDH2, IGF1R, CDK12CCND1, TSC2CDK12, ERBB2
Genes (5): PIK3CA FGFR1 CCND1 ERBB2 AKT1

Column: 41416_2019_Article_713.nxml--Unnamed_3
Caption: The copy number alterations in the 21 patients are summarised in Table **3**  Detected copy number alterationsCCND1FGFR1PIK3CAAKT1ERBB2ERBB2, SMO, NTRK3, IDH2, IGF1R, CDK12CCND1, TSC2CDK12, ERBB2
Genes (6): AKT1 CDH1 TP53 PIK3CA PTEN ATM

Column: 41416_2019_713_MOESM1_ESM.docx-0-ABL1
Caption: using a cancer-related gene panel consisting of 170 widely known cancer-associated genes (Supplementary Table **S1**)  Supplementary tables
Genes (16): ALK AURKC ATR AURKB AKT2 ABL2 AKT1 AR ARAF AURKA AXL ATM ASXL1 APC AKT3 BAP1

Column: 41416_2019_713_MOESM1_ESM.docx-0-BCL2
Caption: using a cancer-related gene panel consisting of 170 widely known cancer-associated genes (Supplementary Table **S1**)  Supplementary tables
Genes (16): BRD2 CDK6 CCND3 BRD4 CBFB CDK4 CCNE1 CDH1 BRCA1 BRAF CCND1 BRCA2 CCND2 BRD3 CDK12 CDKN1A

Column: 41416_2019_713_MOESM1_ESM.docx-0-CDKN1B
Caption: using a cancer-related gene panel consisting of 170 widely known cancer-associated genes (Supplementary Table **S1**)  Supplementary tables
Genes (16): CTNNB1 DDR2 ERBB2 DNMT3A EPHA3 CDKN2C CHEK2 EGFR DOT1L DDR1 CDKN2B CREBBP CSF1R CEBPA CRKL CDKN2A

Column: 41416_2019_713_MOESM1_ESM.docx-0-ERBB3
Caption: using a cancer-related gene panel consisting of 170 widely known cancer-associated genes (Supplementary Table **S1**)  Supplementary tables
Genes (16): ERG FGFR3 ETV4 FGFR4 ETV5 FGFR2 ETV1 ERBB4 ETV6 FBXW7 EZH2 ERRFI1 ESR1 FGFR1 ERCC2 EWSR1

Column: 41416_2019_713_MOESM1_ESM.docx-0-FLCN
Caption: using a cancer-related gene panel consisting of 170 widely known cancer-associated genes (Supplementary Table **S1**)  Supplementary tables
Genes (16): JAK1 IDH2 HDAC9 HGF FOXL2 JAK2 IGF1R GNAS FLT1 IGF2 GNAQ GNA11 FLT3 HRAS IDH1 FLT4

Column: 41416_2019_713_MOESM1_ESM.docx-0-JAK3
Caption: using a cancer-related gene panel consisting of 170 widely known cancer-associated genes (Supplementary Table **S1**)  Supplementary tables
Genes (16): MAPK1 MAP2K2 MAP2K4 KIT MDM4 MCL1 KMT2A MAP3K1 MAPK8 MED12 MDM2 MAP3K4 MAPK3 MAP2K1 KDR KRAS

Column: 41416_2019_713_MOESM1_ESM.docx-0-MEN1
Caption: using a cancer-related gene panel consisting of 170 widely known cancer-associated genes (Supplementary Table **S1**)  Supplementary tables
Genes (16): NKX2-1 MET NFKBIA NOTCH2 MITF NF2 NOTCH1 MLH1 MTOR MSH2 MYCN MYC NF1 MYD88 MSH6 MPL

Column: 41416_2019_713_MOESM1_ESM.docx-0-NOTCH3
Caption: using a cancer-related gene panel consisting of 170 widely known cancer-associated genes (Supplementary Table **S1**)  Supplementary tables
Genes (16): NOTCH4 PIK3CB NPM1 NTRK2 PIK3R1 POLE NRAS PIK3R2 PIK3CD NTRK3 PDGFB NUTM1 PDGFRA NTRK1 PDGFRB PIK3CA

Column: 41416_2019_713_MOESM1_ESM.docx-0-PPARG
Caption: using a cancer-related gene panel consisting of 170 widely known cancer-associated genes (Supplementary Table **S1**)  Supplementary tables
Genes (16): RET RB1 SMAD2 RAF1 RARA RNF43 RHEB RICTOR PTCH1 PTEN ROS1 RAD50 RSPO1 RSPO2 RUNX1 RAB35

Column: 41416_2019_713_MOESM1_ESM.docx-0-SMAD4
Caption: using a cancer-related gene panel consisting of 170 widely known cancer-associated genes (Supplementary Table **S1**)  Supplementary tables
Genes (16): TET2 TOP2A TMPRSS2 STK11 ZNRF3 SRC VHL TSC2 SMO TP53 WT1 SMARCA4 SYK TSC1 SMARCB1 XPO1
